Paper: PMC9337974
Source: Rummagene, which extracts columns of genes from supplementary tables. Genes are given as human symbols even where the study used another organism, and not in the table's order.

Column: OMCL2022-9529814.nxml--Gene
Caption: tissue controls. The sequences of primer pairs for the target genes are shown in **Table 1**  Primer pairs for the target genesNOS3NFE2L2TP53NOS2HMOX1GAPDH
Genes (6): GAPDH, HMOX1, NFE2L2, NOS2, NOS3, TP53
